Paper: PMC6386754
Gene lists read by software from the paper's tables and supplementary files (Rummagene). Names were converted to human gene symbols, whatever the organism studied; row order is not kept.

Column: 41389_2019_121_MOESM7_ESM.xlsx-SiRNA_59_SiRNA_57_xls-Ensembl_ID
Caption: changed in both CTSB knockdown experiments, 136 were downregulated and 249 were upregulated (Table **S1**)  Table S1
Genes (287): ABAT, ABCA13, ADAMTS4, ADGRG2, ADM2, AKR1B10, ALDH1A1, AMPH, ANOS1, APOM, AQP4, AR, ARMCX1, ARPP21, ATF3, ATP8A1, BBC3, BCAM, BCL11A, BCL11B, BNC1, C1orf21, C2, C6orf141, CACNA1A, CALB2, CAPSL, CARD14, CATSPERG, CAVIN2, CCDC3, CCDC70, CCIN, CD37, CD9, CDC42EP5, CDH11, CDKN1C, CDYL2, CELF2, CELF4, CES4A, CFAP144, CFAP300, CFI, CHAC1, CHST1, CHST13, CHST9, CILP2, CLGN, CLMB, COBL, COL1A2, CPM, CPN2, CSMD2, CTH, CTSB, CTSF, CYBRD1, CYP2S1, CYP7B1, CYTL1, DBH, DENND2C, DLGAP1, DMKN, DMRT2, DNER, DSEL, DTX1, EBF3, ECHDC3, EDARADD, EDN2, EFR3B, ELOVL4, EML5, EPCAM, EPHA4, EPHB3, ESRRB, F2, FAM171B, FBLN5, FBN1, FES, FLG, FLRT1, GALNT5, GCSAML, GDF15, GFI1, GHR, GPR15LG, GPR68, GPRASP2, HAS2, HCN4, HLF, HSPA12B, HSPA6, HTR7, IFITM2, IGF2, IGFBP5, IL7R, IMPA2, INHBE, INPP4B, IQSEC3, ITGA11, ITGA4, JAM2, JAM3, JPH1, KCNJ5, KCNK3, KIF26A, LAMA1, LAMA4, LAYN, LBH, LBP, LCN2, LIMCH1, LINGO2, LONRF3, LPL, LRRC15, LRRC38, LRRN4CL, LTB, LTC4S, MACROD2, MAGEA3, MAGEC2, MAL2, MARCHF4, MBL2, MCF2L, MDGA1, MDGA2, MED12L, MFAP4, MGMT, MKRN3, MMP16, MMP17, MMP7, MPP4, MSX2, MUC13, MXRA5, MYCT1, MYEOV, MYH13, MYO7B, N4BP2, NALCN, NES, NEUROD6, NFE2, NGF, NGFR, NID1, NIPAL1, NKX2-5, NLGN1, NPR3, NR2F1, NRCAM, NTN3, NUPR1, NYAP1, OSBPL1A, OTULINL, PAX5, PDE3A, PDE5A, PDPN, PDZK1, PLA2G10, PLAAT4, PLBD1, PLCL2, PLCXD3, PLXDC2, PODXL, PODXL2, PPM1L, PRDM5, PRELP, PTGDS, PTHLH, PTPN6, RAB26, RARRES2, RASAL1, RASAL3, RCOR2, REL, RGL1, RGPD1, RGS16, RGS7, RHD, RIBC1, RIMS1, RNASE1, RNF125, RNF144A, RNF152, ROS1, RRAGD, SAA1, SAA2, SAA4, SCN5A, SCN8A, SEMA3E, SEMA6A, SEMA7A, SERPINB2, SERPINB7, SETBP1, SFMBT2, SHC4, SHISA2, SIGLEC15, SKAP1, SLC22A11, SLC31A2, SLC38A3, SLC40A1, SLC4A8, SOBP, SORL1, SOWAHD, SOX15, SPANXC, SPANXD, SPATA18, SPNS3, SPX, ST6GAL1, ST8SIA2, STAC2, STEAP1B, STEAP4, STK32B, STRA6, SULF2, SULT1A1, SULT1C4, SYBU, SYK, SYT1, SYT17, TBX20, TBXA2R, TET1, TFCP2, TIAM1, TIMD4, TIPE3, TLL1, TMEM200A, TMEM273, TRHDE, TRIM22, UGT1A6, UHMK1, VASH2, WDR17, XAF1, XIRP1, XIRP2, XK, XYLT1, YPEL1, ZNF257, ZNF492, ZNF66, ZNF676, ZNF98

Column: 41389_2019_121_MOESM7_ESM.xlsx-SiRNA_59_SiRNA_57_xls-Gene_Symbol
Caption: changed in both CTSB knockdown experiments, 136 were downregulated and 249 were upregulated (Table **S1**)  Table S1
Genes (285): ABAT, ABCA13, ADAMTS4, ADGRG2, ADM2, AKR1B10, ALDH1A1, AMPH, ANOS1, APOM, AQP4, AR, ARMCX1, ARPP21, ATF3, ATP8A1, BBC3, BCAM, BCL11A, BCL11B, BNC1, C1orf21, C2, C6orf141, CACNA1A, CALB2, CAPSL, CARD14, CATSPERG, CAVIN2, CCDC3, CCDC70, CCIN, CD37, CD9, CDC42EP5, CDH11, CDKN1C, CDYL2, CELF2, CELF4, CES4A, CFAP144, CFAP300, CFI, CHAC1, CHST1, CHST13, CHST9, CILP2, CLGN, CLMB, COBL, COL1A2, CPM, CPN2, CSMD2, CTH, CTSB, CTSF, CYBRD1, CYP2S1, CYP7B1, CYTL1, DBH, DENND2C, DLGAP1, DMKN, DMRT2, DNER, DSEL, DTX1, EBF3, ECHDC3, EDARADD, EDN2, EFR3B, ELOVL4, EML5, EPCAM, EPHA4, EPHB3, ESRRB, F2, FAM171B, FBLN5, FBN1, FES, FLG, FLRT1, GALNT5, GCSAML, GDF15, GFI1, GHR, GPR15LG, GPR68, GPRASP2, HAS2, HCN4, HLF, HSPA12B, HSPA6, HTR7, IFITM2, IGF2, IGFBP5, IL7R, IMPA2, INHBE, INPP4B, IQSEC3, ITGA11, ITGA4, JAM2, JAM3, JPH1, KCNJ5, KCNK3, KIF26A, LAMA1, LAMA4, LAYN, LBH, LBP, LCN2, LIMCH1, LINGO2, LONRF3, LPL, LRRC15, LRRC38, LRRN4CL, LTB, LTC4S, MACROD2, MAGEA3, MAGEC2, MAL2, MBL2, MCF2L, MDGA1, MDGA2, MED12L, MFAP4, MGMT, MKRN3, MMP16, MMP17, MMP7, MPP4, MSX2, MUC13, MXRA5, MYCT1, MYEOV, MYH13, MYO7B, N4BP2, NALCN, NES, NEUROD6, NFE2, NGF, NGFR, NID1, NIPAL1, NKX2-5, NLGN1, NPR3, NR2F1, NRCAM, NTN3, NUPR1, NYAP1, OSBPL1A, OTULINL, PAX5, PDE3A, PDE5A, PDPN, PDZK1, PLA2G10, PLAAT4, PLBD1, PLCL2, PLCXD3, PLXDC2, PODXL, PODXL2, PPM1L, PRDM5, PRELP, PTGDS, PTHLH, PTPN6, RAB26, RARRES2, RASAL1, RASAL3, RCOR2, REL, RGL1, RGPD1, RGS16, RGS7, RHCE, RIBC1, RIMS1, RNASE1, RNF125, RNF144A, RNF152, ROS1, RRAGD, SAA1, SAA2, SAA4, SCN5A, SCN8A, SEMA3E, SEMA6A, SEMA7A, SERPINB2, SERPINB7, SETBP1, SFMBT2, SHC4, SHISA2, SIGLEC15, SKAP1, SLC22A11, SLC31A2, SLC38A3, SLC40A1, SLC4A8, SOBP, SORL1, SOWAHD, SOX15, SPANXC, SPANXD, SPATA18, SPNS3, SPX, ST6GAL1, ST8SIA2, STAC2, STEAP1B, STEAP4, STK32B, STRA6, SULF2, SULT1A1, SULT1C4, SYBU, SYK, SYT1, SYT17, TBX20, TBXA2R, TET1, TFCP2, TIAM1, TIMD4, TIPE3, TLL1, TMEM200A, TMEM273, TRHDE, TRIM22, UGT1A6, UHMK1, VASH2, WDR17, XAF1, XIRP1, XIRP2, XK, XYLT1, YPEL1, ZNF257, ZNF492, ZNF676, ZNF98
